Paper: PMC11024428
Source: Rummagene, which extracts columns of genes from supplementary tables. Genes are given as human symbols even where the study used another organism, and not in the table's order.

Column: Table_1.XLSX-Table_S1_Perseus_output_matrix-Gene_name
Genes (121): PEPD, IGFALS, C1QA, HRG, APOD, CFI, GPX6, CFB, SHBG, CLU, IL1RAP, APBB1, C1S, HABP2, ECM1, HBB, SERPINA1, GP1BA, ADIPOQ, NCAM1, MFAP4, AFM, FETUB, SERPINA4, SERPIND1, ACTB, C1QC, AHSG, F9, A2M, F10, FN1, FCN2, TGFBI, PROS1, C9, LCAT, C5, C8B, HP, SERPINC1, SERPINF2, PLG, GTF3C5, MGAM, GC, FGB, CFH, CD5L, F2, RBP4, SERPINA6, CFD, SERPINA5, H2AC14, LUM, APOH, LTF, APOC2, AMBP, CPN1, CP, SMPDL3A, APOC1, F5, PON1, C3, C1R, PSMA5, ITIH2, OMD, F13B, FGG, C8A, APOA1, FGA, F13A1, SERPINF1, ATRN, ALB, KLKB1, SCN2A, JCHAIN, AZGP1, HBQ1, SERPINA3, ITIH1, APOB, APOC3, CPN2, GSN, ACTA1, SAA1, C1QB, QSOX1, C2, A1BG, MASP1, LCP1, AGT, SERPINA7, APOA4, C7, C6, VTN, TTR, GPLD1, CLEC3B, CDH5, KNG1, APOE, TFRC, ITIH4, FGL1, SERPING1, ITIH3, LRG1, C4BPB, CRP, APOA2, DDX60

Column: Table_2.XLSX-Sheet1-Gene_Name
Genes (15): ACTA1, SHBG, FGA, CD5L, SCN2A, IL1RAP, LCAT, F5, DDX60, HP, C1QC, H2AC14, C1QB, C1QA, IGFALS

Column: Table_3.XLSX-Sheet1-Gene_Name
Genes (41): C4BPB, C1QC, ITIH4, C5, APOB, TTR, GSN, APOC2, SHBG, SERPINA4, HBB, H2AC14, APOH, CPN1, APOE, LTF, QSOX1, FN1, CP, F2, HABP2, C8A, CFD, IL1RAP, ECM1, APOC1, C8B, C1QB, GPX6, F5, APOC3, ADIPOQ, VTN, MFAP4, SCN2A, SERPINF1, CLEC3B, CFH, C6, C1QA, GTF3C5

Column: Table_4.XLSX-Sheet1-Gene_Name
Genes (47): CLU, C1QC, SERPINA4, APOE, APOC1, LTF, CFH, QSOX1, GPX6, CLEC3B, C6, APBB1, C8A, IGFALS, MFAP4, NCAM1, APOC3, C7, ITIH4, C5, HABP2, HP, JCHAIN, F2, VTN, C8B, CFD, SCN2A, DDX60, APOH, FN1, GSN, C4BPB, CD5L, AFM, F5, ECM1, APOB, ACTA1, LCP1, C1QB, AZGP1, ACTB, C1QA, AHSG, SERPINF1, CP
